Paper: PMC3364568
Source: Rummagene, which extracts columns of genes from supplementary tables. Genes are given as human symbols even where the study used another organism, and not in the table's order.

Column: bjc2012176x2.xls-SAM_FDR10-Gene_name
Caption: Click here for additional data file
Genes (612): ADGRG2, RAP1GAP, APEH, ADGRG7, TMT1B, NEDD9, IL4R, ALDH3A1, POU2F2, CDK10, ARHGEF16, OSBPL5, AKR1C2, DST, INKA1, RUNDC3B, BMF, TSPO, NCEH1, CD52, MSRB3, PDK3, HOXC4, LCN15, GADD45A, SYK, EPDR1, SH3RF1, CANX, RTN1, ARHGAP11A, H2AC6, IL11RA, FGFR3, CYREN, CDH6, PCSK9, TPPP, TMC4, ADAMTS5, CYP2S1, RAB17, SOAT1, SAMD9, TFF3, DDR1, KLK11, DICER1, OR4X1, PNPLA7, WLS, PPP1R13B, SLC2A12, PLCH2, CAV2, PLEKHB1, NEK8, ACTR1B, CSTA, COL12A1, RNF146, ADAMTS9, SH3RF2, NT5C2, S1PR3, IL6, CEP15, CALU, ACOT9, SSH3, PRSS8, FXYD3, PLA2G4F, LCN2, PHLDA1, NHLRC3, EMP1, PTHLH, SERPINA5, CDKN1A, SNAI2, FBLN1, SLC4A8, HPN, SURF6, KLF13, PNISR, CSTF2, ATP6V0A2, GORAB, TFF2, SLC22A2, TAGLN, VPS16, NUDT18, SERPINA1, SLFN11, YBX2, ENTPD2, KCNK17, CYB561, LRCH2, ARL4A, ANXA8, NFKBIZ, MARVELD3, BNC2, IQCN, ECHDC2, DNAJB1, GSTM1, DAPL1, SLC9A9, MCTP1, FOXO1, RAB11FIP4, NUDT6, ABLIM1, MALT1, GLS, ARL5B, CXCL1, PAK6, SELENOP, USH1C, CLCA2, SLCO1B3, LOXL1, EPAS1, FKBPL, KRT6A, PI3, FOXA1, RNF144B, GSTM2, ABR, SRP72, LGALS7, MLXIPL, SERINC2, CAPN9, PDLIM7, VSNL1, BRINP3, HMGA2, CD82, TRPM4, RBMS2, DDAH1, VAV3, PHLDB2, CLDN7, HAGH, NRG4, LRRC14, CLDN16, MLLT6, VAT1, MZF1, RASSF5, ANKRD37, WFIKKN2, IL1RAPL1, SLC40A1, NR0B2, PHLDA3, UBXN10, MSMO1, ATG12, EPYC, PRUNE2, BABAM2, SIX1, MMP13, TUBB6, AGPAT2, NUPR1, ZNF343, ATP6V0A4, LGALS4, DNAH1, COL9A2, RTKN, SSX2IP, NHERF1, ICAM2, CMTM7, UGT2A3, CXCL8, LPCAT2, TMPRSS4, PRDX2, CHST13, ZNF365, MTHFD2L, ANXA3, SDCBP2, ANO6, TPRG1L, TGM2, FRAT2, OSTM1, DNAJB9, BDNF, GPR68, AMTN, TFPI, GYG2, S1PR4, KCNA1, CSNK1G1, PCDHGB5, LY6D, FOXA2, ALDH3A2, SCN8A, EXOG, ADAP1, PALLD, PCNX2, JAG1, RGS17, BTAF1, SVIL, KLC3, VSIR, MAP7, PYGL, TBPL2, TMEM63A, TUBG1, SOX13, HIPK4, GAK, SPTSSB, NNMT, TNC, DUSP1, NTN4, LRRK2, COG1, PTPRK, MALL, DCBLD2, EPS15, SCPEP1, CFI, FKBP7, TP53AIP1, GLIPR1, C1orf116, IDO2, GJB3, XDH, RSRP1, CPT2, COL17A1, ART3, MEP1B, TMEM126A, MMUT, STEAP2, SMARCC2, CPXM1, CILK1, IL15, SGSM1, TGM3, ARRB1, LAMC3, TP63, PLEKHA2, PDPK1, MAN1C1, LGR5, JUN, ZDHHC11, MAVS, DOK7, BAG3, FUT2, ELOVL6, PKIA, C9orf152, TGFBI, FEM1C, HMGCS1, PLAT, FGF2, STARD10, JUP, FCGBP, SULT1A2, ANLN, SBK1, MAP1S, PAK1, RECQL, EGR3, DOCK10, HSPA5, TMEM154, GFOD1, BMP7, ZNF750, PARD6A, CCL26, SPIN4, CASZ1, BTN2A1, ALPK2, NMUR2, RBM10, ACTR8, EDNRA, BATF3, TWSG1, BEND6, DTNBP1, C19orf18, SUPT3H, INF2, CHGA, IL6R, MUC13, IFRD1, ZBED2, CMSS1, KRT5, HAUS8, GRPEL2, DCAF13, ZNF681, TMT1A, HAL, NR2E3, SCML1, TM4SF4, OXLD1, SNTB1, DPYD, DDX20, SORT1, SLC26A2, SERPINB5, DNMT3B, SLC6A20, WDR91, ADA2, PRKCD, LFNG, RAB11FIP2, HOXC6, SNAP25, FOXA3, ZEB1, TDRD5, CLIC6, INSIG1, IL1A, S100A3, RASGRP3, FBXO6, NUP160, DIXDC1, PDE7B, WDR13, GAR1, C18orf54, KIFC2, CDH17, TRIM15, GLIPR2, CRYM, TLDC2, NPDC1, NOX4, TBC1D8, DESI1, ATP2C2, BAALC, CAVIN2, KLK13, CORO6, CDH1, SLC25A27, SPARC, SPP1, TNFAIP8, LRRN1, NIN, AIM2, PATJ, SLC44A4, ARRDC3, MID2, KRT16, INPP5J, PELO, HPS6, HIF1A, PPIP5K1, NIP7, GPX2, TERF2IP, ANO9, CD36, CELF2, ERAP2, SFN, GALNT1, GGT6, ECI1, ROS1, CALML4, SYTL2, GK, FAT2, MUC16, CD6, MAGEC2, LDB3, KRT17, ZCCHC12, MYRF, INSIG2, SERPINI1, LYG2, TRPC1, ZFP82, FAIM2, CKM, PPFIBP2, UGT2B15, ESRP1, SLC29A3, SERPINA3, FEZ1, DSG3, ISG20, BAIAP2L2, GALR2, MSR1, ABCA2, FZD7, LAD1, KITLG, PDLIM5, RASSF9, ADGRE1, SLC38A8, TFPI2, DNALI1, KIR2DL5A, AKR1B10, FSTL1, RAC1, ZC2HC1C, OGDHL, ANXA2, ZC3H12A, NPR3, LIPG, SDF2L1, CD9, PPP1R3C, D2HGDH, ECM2, CCDC88A, LAMA3, ST6GALNAC1, C7orf57, TICAM2, TBC1D8B, TCP11L1, DEPTOR, SLC24A3, GRB7, SLC15A1, GJB1, TMEM125, ASS1, SUGCT, INPP1, LUM, SLC28A2, ADRB2, CHD7, STOM, SMAP2, NT5C, MGARP, FXYD2, PPP1R1B, GLT8D2, PMM1, TMEM91, CPM, ERBB3, CAV1, PACS2, LRRC28, RTN4, ADTRP, CKMT1A, PDS5B, CRISPLD2, RFC5, IER5, LYAR, C19orf33, SEMA4C, TRIM47, ITM2A, CX3CL1, EPB41L2, SLIT2, S100A2, SLC38A11, KCNH3, PLEKHS1, NPNT, ZNF26, CLDN3, OR5AU1, PNMT, GSTA1, AGR3, SNX5, RHBDF2, HAT1, NAV2, STK31, PLAAT4, CLRN3, SYTL3, GPRC5C, TJP3, KLF9, BSCL2, LMO7, TSPYL1, ILDR1, KRT14, MRPL27, DNAI1, SLC25A28, SUCNR1, FCGRT, CLTB, ZNF594, HORMAD1, PLEK2, FGD3, GSTA2, MT2A, PAG1, MCL1, MAST1, ATP6V1E2, ENC1, MT1A, ABHD12B, KLHL13, UCP2, SOX8, SRGAP3, GALE, LAMC2, GPR15LG, SACK1E, PPP2R3C, NOS1, TSPAN8, ESR1, MUC5AC, SRXN1, KLF10, HLA-DMA, HBA2, SLC47A1, SYTL1, ST6GAL1, RDH5, MTMR11, MGLL, MTAP, OLFM1, DLL3, DTL, ARHGAP33, ZIK1, ADIRF, TNFSF4, SCNN1A, INPP4B, NIBAN1, CASP1, SLC5A12, PLOD2, ZSWIM5, PRRG2, ZNF776, MYBPC2, FOS, KIF1A, IL20RB, FOXJ1, ANXA8L1, TSC22D3, MT1X, TCEAL1
